Source: Rummagene, which extracts columns of genes from supplementary tables. Genes are given as human symbols even where the study used another organism, and not in the table's order.

Genes (30): NF1, CBL, IDH2, TET2, NPM1, KDM6A, WT1, EZH2, CEBPA, KMT2C, PHF6, RUNX1, U2AF1, FLT3, PTPN11, SF3B1, STAG2, TP53, BCOR, NRAS, MYC, ETV6, GATA2, DNMT3A, KRAS, ASXL1, KIT, IDH1, U2AF2, RAD21
Column: 41598_2020_69691_MOESM7_ESM.xlsx-GeneMutationMatrix-Gene
Caption: Supplementary Table 6: Gene mutation based survival analysis of DNMT3A-mutant patients from the German-Austrian AML Study Group

Genes (254): CTTN, DIPK1B, RPS6KA2, LRMDA, EPB42, TMEM144, AGA, PBX3, MAN2B2, GLB1L, TMCC2, BCLAF3, ETFDH, CDC42BPB, JOSD2, GNG2, DEPTOR, POLE4, SKIDA1, TSPAN5, SLC16A10, BAALC, FRMD6, RPS19, ANKRD35, DYRK3, OR10J1, MPL, NPTX1, NCK2, NOG, NOD2, BIK, TSPAN13, PTPDC1, EIF2D, ARSD, PROM1, RASD1, PLIN5, HOXA6, TMIGD2, MEIS1, MFSD2A, GTF3C2, DNAJC3, PIK3CB, TSPOAP1, TMTC2, LEF1, MAN1A1, IKZF2, DMXL2, HOXB6, FAS, HOXA3, SDE2, EFNA1, SORL1, CCL23, LGALS3BP, FAM171A1, BEND2, TMC8, ARHGEF5, TMEM53, NQO1, PLCG1, ADPRH, RASSF8, TRIM32, STOM, TP53INP2, ARMC1, HOXA4, SHTN1, LSR, FGF9, GYPA, TENT4A, FBXO25, CFD, HOMER2, DHRS3, DYNLT5, JUP, PLA2G4A, ADGRL1, CRIP1, CA1, SLC14A1, EPHB1, SNCA, MPP7, BRPF1, SLC25A21, RNASEH2C, SLC4A1, LDLRAD4, SHISAL2A, TMEM221, EVL, PDE3B, MREG, CNOT7, HPGDS, TLCD4, TANK, ZNF503, CDCA7, PRDM16, HOXB2, HOXA2, USP40, IL18RAP, FAM124A, SUCLG2, SORCS2, C19orf25, PIWIL2, RUSC2, HOXB5, SORT1, RETREG1, LY9, APP, ADAMDEC1, SMAGP, HOXB7, USP13, HIP1, SPARC, TRAT1, CCDC6, SAMD13, TNFRSF14, RUNX3, PAQR8, TNFRSF17, IFITM2, TSPAN7, CDR2, PPIC, TP53I3, ADAM8, SPPL2A, NOL4L, CPNE8, ZAP70, DHPS, TMEM204, INTS10, NFIX, CAPSL, HOXB3, ITGA6, UST, WASF3, ELOVL7, GPSM2, HOXA5, NKX2-3, PSAPL1, MLLT3, IFITM1, ACTA2, CLSTN1, MMP1, ADAMTSL5, PDE4B, ANKH, RAB39B, APBA1, RHD, HBM, AIM2, DRC9, ADCY2, HOXA7, CD3D, HS3ST3A1, SCML4, SGMS2, ADAMTS5, CMPK2, TMEM255A, KITLG, YPEL4, KIF16B, GRAMD1A, MEGF10, CLDN6, GNG7, LRP6, ARPP21, CRYBG3, CLN5, CLDN15, GNG11, C1orf21, ANP32B, WDR86, GYPC, RIPOR3, BMP10, SEC16B, F12, UGGT2, TRIB2, CELSR2, SNX8, LAIR1, JAG1, TMC4, LBH, PIGP, SLC38A6, PDK1, ABCB1, C1QTNF4, COBL, GNAI1, ZNF667, ZNF275, LTBP3, SHD, HNMT, IAH1, GPC5, MAP1LC3A, RPS3, C2CD2, SPRY1, GTSF1, GMFB, SPATA18, CRACD, TPPP3, FSD1L, SIDT1, RNFT1, ZNRF1, TTC9, HEMGN, TSLP, MARCKSL1, KIF3B, CST4, CTSG, DLG5, HOXB4, ABHD12B, CD8A, BIN1
Column: 41598_2020_69691_MOESM8_ESM.xlsx-SigGeneExpMatrix-Gene; 41598_2020_69691_MOESM8_ESM.xlsx-AvgSigExpTCGA-Gene
Caption: had a DNMT3A mutation. The majority of these 63 patients were part of the AMLSG0**7**  Supplementary Table 7: Gene expression based survival analysis of DNMT3A-mutant AML patients form the University Hospital of Ulm

Genes (44): FAM171A1, WDR86, NOL4L, MREG, SLC4A1, TMC8, HOXB3, SORL1, PLA2G4A, SCML4, RPS19, KITLG, PPIC, ZAP70, TP53INP2, RHD, C1QTNF4, PIWIL2, GYPA, NOD2, CA1, HBM, CTSG, CD3D, JOSD2, HOXA7, RPS3, IKZF2, SKIDA1, SNCA, IFITM1, EVL, TNFRSF17, HOXA5, HOXA4, CRIP1, GYPC, LY9, CPNE8, HOXB2, HOXB4, RNASEH2C, NKX2-3, HOXA3
Column: 41598_2020_69691_MOESM6_ESM.xlsx-network_links-from
Caption: The resulting consensus network included 76 genes and 9 miRNAs (Fig. 4, Supplementary Table **5**)  Supplementary Table 5: Links present in the regulatory network

Genes (63): RPS6KA2, ARPP21, DIPK1B, RHD, PBX3, C1QTNF4, ZNF275, TSPAN5, IKZF2, HOXB4, HOXB3, HOXA7, HOXB2, CA1, TMCC2, SKIDA1, ZNRF1, TPPP3, CD3D, RPS3, HOXA5, NKX2-3, TMEM204, RPS19, FBXO25, SORL1, HOXA4, MREG, IFITM1, LBH, RNASEH2C, CDR2, LRMDA, HBM, ADAMTS5, SLC4A1, TNFRSF17, TMC8, LEF1, BIN1, GYPA, WDR86, PIWIL2, PPIC, HOXA3, CTSG, EVL, BEND2, USP40, RUNX3, GYPC, PLA2G4A, TENT4A, MAP1LC3A, CRACD, ZAP70, PROM1, RIPOR3, NOL4L, TMC4, HEMGN, IFITM2, KITLG
Column: 41598_2020_69691_MOESM6_ESM.xlsx-network_links-to
Caption: The resulting consensus network included 76 genes and 9 miRNAs (Fig. 4, Supplementary Table **5**)  Supplementary Table 5: Links present in the regulatory network

Genes (1681): CEACAM19, OR2AG1, AP3S2, GREM2, TEX19, GXYLT1, SLC9D1, SCRIB, PHLPP1, IDH1, GATA2, KLHL2, IFT56, HSPA4, ZNF43, NID2, STK36, NRAS, FRAS1, KRT75, KRT19, ABCC11, DSCAML1, FRMD8, CCDC60, NANOS2, KRT2, KLF15, ZFHX4, PLA2G2D, CFAP77, QRICH2, CROCC, ZNF324B, AGBL1, HERC2, TET2, G6PC1, MYH15, PLXNB1, ASIC1, AK8, HDAC3, PKNOX1, COL27A1, CDH4, TMEM205, CCBE1, ZNF99, CCDC171, HKDC1, WIPF1, ZMYND10, LCE1B, MTCL1, GDF5, NME9, POLR2E, PSG9, SLC43A1, TSGA10IP, AURKB, U2AF1L4, SSTR4, OR2AJ1, ITPR3, CDON, OR5P2, PCDHA6, BPTF, LIAT1, ABCA10, CBFB, P2RY2, ZNF687, SPACA1, ALDH1A3, IPO7, EP400, RUFY1, NEURL4, USP9X, ZNF518B, GABRA4, SCTR, VCAN, KLHDC3, NAPA, FBN2, PCDHA4, ATP1B4, MOK, ADAM11, PROSER3, MYH14, SPTBN5, CYP26A1, GUCY2C, CACNG1, GPM6A, MUC16, OR13H1, FANCM, TMCO5A, NAV1, LRP1B, NEFH, TUBA3C, AKAP5, LRP4, PUS1, C9orf43, ARAP2, ASXL3, UQCC1, MPND, OR5M1, PIP4P2, CDH24, UBE2R2, ZC3H8, SAGE1, BTBD16, INS-IGF2, KRT79, KRTAP26-1, HSD17B1, HYAL4, USP10, NRXN3, FAM193A, ZNF311, MPL, RNF25, SLITRK1, MYH4, MPDZ, FAM171A1, IL1R1, HLA-DRB1, SACS, RPL27A, SYNJ1, AURKC, DIAPH2, SLC25A35, RPS3A, CELSR1, CMYA5, TSKS, ENC1, ZBTB33, ANKRD12, LEO1, BMP10, GSTK1, CATSPER4, ZNF646, ADGRB1, MAL, OR2T10, SHROOM2, SECISBP2L, C10orf120, ABL1, RAPGEF2, CLIP2, AMER2, DOCK1, PIWIL4, ITGB5, GPRC5B, MRE11, NEB, ITPR1, EPHA10, CDK11A, NIPSNAP1, ACTBL2, CYP2F1, GABRB1, PNPLA7, ASXL2, CCL11, MAGI1, FLT3, CDH23, CTSG, DUSP26, EXOC2, DCTN1, KATNAL2, DLGAP3, MEFV, CLCN6, OR11H12, ARHGEF5, ASTL, REC114, CCL21, CYLC1, ENTPD1, OR2Y1, LRRN2, SRRM2, BRWD3, C7, TSKU, ZNF236, CAMSAP1, VPS26B, MECR, CNOT6, CECR2, LZTS1, HOOK3, SLC30A6, SERPINA9, DAOA, KLHDC7A, FLRT1, GATAD2B, FZD1, EPPK1, CGN, RIF1, CSMD3, FEZF2, TENM2, FREM2, ATRNL1, ECM2, AHCYL1, KLHL29, FNDC1, FPR1, POM121C, OR1C1, PDGFRA, TYRO3, IL17RD, SOS1, CEP290, ADAMTS9, SUPT5H, ALPK3, CCL16, SORBS2, CTNNA3, SCML2, BUB1, RIPOR1, BAGE4, NOX3, IL36R, PKHD1L1, ZNF548, PCDHGA5, CEBPA, KDR, EZR, DLC1, ITIH2, BCOR, WNK4, FAT4, RPL4, RERE, ADAMTS1, PXYLP1, WEE1, BMP5, MDFI, TBX18, SPDEF, DCLK1, RAP1B, TRPM3, LMOD1, PGM3, PZP, TTBK1, ARHGEF19, PSME4, ZPBP, DHTKD1, ABCA4, NOTCH1, PRDM16, PEAR1, RUNX1T1, C6orf118, LAMA1, INKA2, DIPK1A, OPN5, FAM47B, GDPD5, ZNF473, VPS72, DOCK9, APOB, CAMKK1, TTC39A, ST8SIA4, RIN2, LIMS2, FBXO30, SETD2, NUP93, JMJD1C, SEMA7A, SH2B3, AFDN, DOCK5, PPWD1, HCFC1, KCNT2, GZMB, MST1R, TRAM1L1, ATP9B, SBF2, CNTNAP5, EPGN, SMAD9, BSN, VWCE, IQCN, CACNA1G, WSCD2, GALNT7, MTA2, CLVS2, FSD2, NUGGC, CD70, PRKD3, LRRFIP1, PARP2, ANO2, TCL1A, GIGYF2, ZC3HC1, UBR3, SACK1A, CAPN6, CLDN18, NLRP8, SPDYA, C3, PRPF8, ATP2C1, RAB11FIP1, SH3TC2, IL32, OR2M3, NEMF, STEAP2, AKAP13, SPMAP2, KIAA1549L, NPM2, NOS1, RAB36, OR2M2, PRAMEF11, SNCAIP, MAGI2, SHANK1, SDR42E1, SMC3, FAIM2, KLHL18, TJP1, SCEL, UQCR10, MAEL, PIK3CB, MAPK1, BCORL1, ADGRA3, ADGRA2, ZNF275, RASSF7, DST, NECAB2, KDM1A, OR4B1, TCEANC, KCNA1, GPRC6A, TMEM18, TP53, HDAC2, GRID1, ANKRD33, KRTAP4-2, ELOA2, ARID4B, ATP6V1G3, PAX3, SLC7A13, NIPBL, RNF213, LAMA2, HIVEP2, MT-ND1, SLPI, NDUFA13, STAG2, NWD2, PTPRT, KCNQ2, GABRG3, ABCB11, GPR6, NAE1, DCT, ZNF875, PTPRD, ADNP, FLG, CSF3R, USP6, SHC1, SUGCT, TRIM45, TPH1, TRO, TTLL5, MYBPHL, RHBDF2, NBEAL1, ELAVL4, MTUS2, MUC17, TAS2R38, C5, PLA2G4D, LTA4H, KRT13, NPAS4, BTD, GCM2, SKOR1, SMC5, DAB2, CALR, SEMA6D, UBN2, ADAMTS16, SIMC1, CLCN1, ETV6, ZFP42, PRX, BCO1, ACTL7A, MDH1B, CUBN, TBC1D32, KRAS, SYT15, EGLN2, RBBP4, ASB11, CSRNP2, PTPRJ, DAGLB, MIER3, MYO18B, ETV3, MROH2B, RSRC2, ELMOD1, GJB4, RNF111, ZNF616, SLC6A9, EPAS1, COL22A1, EPB41L3, ZDHHC11, FANCI, TONSL, SETBP1, PLCH2, WDR35, DDX60, PI4KA, MICAL2, ZNF638, OR4C15, PLEC, SEMA3A, BMS1, GDPD4, LUZP2, TMEM151B, GABBR1, SRRM1, MGAM, DYNC2H1, SLC15A1, HMCN1, POLA2, KIDINS220, PLXND1, TLCD3B, DNAJC7, SUZ12, LONRF1, CNOT3, SLC4A3, DSCAM, TACR3, ELF5, AKR1C8, LAMA5, CAPS, EWSR1, ILDR1, AIFM2, ARHGEF2, EHHADH, CSRNP1, RET, PLEKHG2, TMTC2, DAGLA, KHDRBS3, MINPP1, GOLM2, GRIK3, SULT1B1, TAS1R1, ABCG4, NRXN1, ZNF827, COL25A1, NPM1, METTL3, SYT1, PRKCG, YEATS2, MT-CO3, DNMT1, SYTL5, GALNTL6, TCERG1L, HECW1, KRT27, DDX1, PCDHGA3, VASH1, NMUR2, CCZ1, KDM3B, DNAH9, ADGRG7, MT-ND4, ELANE, CEP170, B4GALT3, IKZF1, FCHSD1, RREB1, CILP2, CR1, COX10, SMG1, IMMP2L, POU5F1, STRN, BMPER, MT-CYB, CADM2, NCOA7, BICRAL, CPNE3, ATOSA, MUC5B, USP34, CYP4A22, MYO16, LRFN3, ARMC3, C2, SIDT2, CFHR2, GPR183, TUFT1, LHCGR, TMEM108, CAMK4, B3GALT5, KCNH5, GNAI2, DCAF6, KDM2B, KDM8, TMEM268, NRK, RIT1, TRNT1, EZH2, POU6F1, TRIM48, FBXL18, RAB15, RBKS, TBC1D4, NRAP, CUEDC1, KIT, TNC, HJURP, CHIC2, PCDHGA2, SRPX, CKAP4, U2AF2, SLC51A, CTNNA2, CLDN14, MT-ND5, ZNF485, TANC2, KCNH2, MED21, SYNE1, PPP1R9A, CBX7, MFN1, SLC18A1, PCDH1, MEGF8, CSTF2T, COPS2, ILRUN, LIMA1, COL19A1, IGSF9B, ELF4, POM121L12, GPX2, BRS3, AMOT, ASTE1, PHIP, OIT3, DYNC1H1, PARP6, DNAH5, SYT17, USB1, CYP4F8, IKZF3, GRM7, RPL32, MASP1, SAP130, PRSS27, RIMS1, GALNT2, FKBP8, SLAMF7, CDC42, OPRM1, NAA15, DNM2, ATP6V1C1, AK9, SLC26A3, BRPF1, KCNJ6, GCAT, HNRNPUL1, UNC45B, LRRC37B, MAP2, OR8B12, PTPRN, SNRNP200, DIO2, SPHKAP, LGTN, PSG7, ASB4, MYEOV, BBS7, FGL2, NUBP2, SELENBP1, HAO1, PDS5B, RAD21, GSTM3, MAP6, WNK1, LRBA, SLC2A9, CAMK1G, DEUP1, KMT2C, FAT3, MGAT5B, CHRNB2, MYC, OR6A2, RAB5IF, WRN, LRCH3, NMNAT2, MORC3, PA2G4, OR4C6, GRIK2, CYBB, ZFC3H1, POLR3B, KCNT1, RAB17, MSR1, HEATR4, THRAP3, GLI1, SCARA3, HPS5, PRAMEF2, KNL1, MAP1B, CACNA1B, SULT1C2, TNR, ZSCAN21, GRM8, ABCC3, SCARA5, HLA-B, FLT1, HELZ, N4BP1, GRWD1, ARFGEF2, ANKRD55, ARMH3, CFAP46, MAX, SH3BP4, GNRHR, SUPT20H, LRRC2, PARD3, NELL1, SMOC2, PLXNA4, FN1, MBTPS1, SIGLEC1, DCAF8, ATP2A2, PCDHB1, EED, WSCD1, PXDNL, ATP10B, ATP11C, TJAP1, HYDIN, GCN1, ESM1, SOHLH1, MCHR2, ACOXL, RBM41, TUBA1A, GABRG2, FASTKD3, ACTL9, GAS7, TGM6, TMPRSS13, DLX3, ZNF37A, SV2A, KANK1, IKZF4, CD109, KLHL12, TPTE2, ATP2B3, MYO3A, GRB10, TFAM, GPR78, ELL, CLDN11, XIRP1, KRT20, GJB3, OR5AR1, CNTN5, DUSP1, EGFLAM, OR4Q3, ZNF75D, GALNT17, ALG13, LARP4B, PKIB, DLD, MAPKBP1, OR7D4, PPP2R2B, UPF1, VWA3B, RIBC2, ADRA1A, MNDA, KANSL1L, POC1A, SLC26A2, CXorf58, INTS13, FNIP2, PADI2, RELN, SPTLC2, PRP4K, PLOD1, CBL, PGBD1, PDC, ITGA8, CARD18, MYBPH, RUBCNL, UTS2, CNTN6, VARS1, DIS3, EDC4, NES, CRISPLD1, MAGI3, ZNF460, SCAF8, CRISPLD2, ACTA2, FAM47A, ENPEP, SRSF2, USP36, MGLL, TBC1D21, TMEM132C, RAP1GDS1, CNGA3, WLS, CACNA2D3, TMPRSS15, SMC1A, SMARCC2, IGSF5, DCSTAMP, SLCO3A1, FGD6, ZMAT1, HSPA13, SCUBE2, RUNX1, DYNLT2, SLCO5A1, OR52D1, ZNF677, OR8H2, MSH6, TBC1D8, C22orf42, ADGRV1, CDH16, CSMD1, AGBL2, BRCC3, PLPP1, PTPRE, OR10W1, FRYL, PLIN1, HCN4, PKHD1, DDX11, USP44, KCNA3, NUMA1, RCAN2, CC2D2A, TROAP, MYF5, PTPRN2, WDR64, CCDC186, DTX4, B4GALNT3, CTCF, CACNA2D4, PLEKHH1, PHF6, SENP7, GPR101, DNAH3, AKR7A2, PKD2L1, ADAMTS17, ARHGEF1, ETFRF1, CHIT1, ZSCAN5A, SELPLG, THOC5, PCDHGC4, ARHGEF10L, AP1M1, GRK2, AP1G2, OR1J2, DDX41, SPAM1, SUSD5, KLHL5, NRF1, HNRNPK, PLXNA3, ERICH6, ANK3, WDR87, GLRA1, KCNN3, SULF1, DBX2, MYOM3, EPHA8, TOX3, ADGRA1, COL2A1, ALDH16A1, WAC, FBXO11, MAU2, SHQ1, ACSM2A, KRTAP10-7, TASOR2, WAPL, VARS2, USP11, CBX5, DUOX1, DCPH1, PCDH19, RALGAPA2, RGL1, COL7A1, HCLS1, NKRF, PARP14, HK1, SLC37A2, ZNF254, SLC18A2, CYBRD1, TLR4, SPG11, MKX, EYA4, MMP25, TSHZ3, CUL3, ATP13A5, KRTAP10-8, CACNA1A, ATP6AP2, SORCS3, ARSF, SYNGAP1, BLZF1, MBOAT1, RPS10, PCLO, RTN4RL1, OR51L1, NIN, KRT74, TACC2, KRT37, ZNRD2, IMPG2, CYP4F12, OR8A1, NRCAM, ACVR2B, GNA15, BCAR3, ANKRD26, PRPF3, DAXX, ZNF394, CCDC32, TTN, DNAI1, ZNF34, PTPRG, PABPC3, PRR13, C1RL, SLC38A6, ASXL1, ANG, CAMKMT, SLC1A1, RBMX, UBP1, OVGP1, ELN, BMP6, PCDHB12, BNC2, CNTNAP4, UGT1A10, DDX53, CALHM3, STK39, TMEM169, CDHR2, MLIP, PDE6A, MEX3C, MST1, ZNF133, NTSR2, CFLAR, MYBL2, DAZAP2, NR2E1, BBS12, PPIC, GDF10, EFCAB12, CSH2, KLHL4, FLNC, CELSR3, ZFP69, PAPPA2, FRZB, KPRP, STXBP5L, CFAP54, BDKRB2, XIRP2, TGM5, CCDC150, TRIM24, MICALL1, ADPGK, BTBD8, TCHHL1, COL11A2, ZNF213, ADAM19, CACNG4, CAMKV, PRR23E, CAD, TCF4, WEE2, OR51S1, ABCG8, CORIN, ZNF648, PDE4A, WNK3, PRDM9, MEGF10, DNAJA3, DAAM2, NCKAP5, FBXL7, GUCY2D, MAGEL2, NF1, ZBTB7B, CIC, NALF1, FCGBP, ZNF721, EPHA7, FKTN, KANSL1, TSPYL5, KIF2B, SMCHD1, LPA, TEKT4, EGFL8, OGDHL, CAGE1, FAT2, ITGAV, LILRB2, ABTB1, ARHGEF6, ST8SIA2, SBSPON, HADH, MED14, SDK2, GCLM, NPNT, OR51A7, NCR1, FYB2, NAALADL2, DNAH10, SLC25A11, SLFNL1, TBC1D8B, DROSHA, POU6F2, CCDC57, TUSC3, H3-4, PCDHA1, DESI1, ARHGAP5, CUL1, LRWD1, SCIN, VRK3, LRRC4, RYR3, MTMR8, PLA2G4C, RCC2, CCDC136, NBAS, STT3B, ADAMTS12, RIPPLY1, SCN3A, NOTCH2, CLEC18B, SI, SLC12A3, RPS6KA6, TRA2B, AFF4, MAPK9, THRB, PCDHA13, NXF2B, CIMIP2A, CHD4, KDM6A, TCEAL3, MEA1, IGSF21, DMRT3, BRMS1, PPP4R3A, CADM3, HERC1, HCN1, SLC38A12, GEMIN4, ISLR, RPL6, PPL, EIF4B, LRP5, COL9A1, RBFOX2, MPI, PRUNE2, STX3, LNX1, NYX, KALRN, OTOA, SLC45A2, PCDHGA10, PKD1L2, MYLK2, PTPN5, OR52E8, GTF3A, KCNU1, KLK7, SCARB1, CFAP300, ATG16L1, FBN1, TUBGCP6, SPEN, DOCK10, SCN1A, TCEAL6, TM9SF4, DYRK4, NAPSA, SLC6A20, NCOA3, CFAP61, ZBED4, BUB3, DHX32, COL12A1, MT-ND2, RASSF9, NLRC4, SUDS3, HIVEP1, PCDHB6, ARF1, GLIS3, CATSPERT, SLC17A7, LRIT1, CCDC24, AQP5, SFXN2, SYTL4, EPHA2, IDH2, NAV2, GRIP1, PTAR1, MTMR3, EXD1, GNPTAB, RBM44, TAFA4, RAB25, NTRK3, PSG3, LAMA3, COL5A3, PRKD1, GPBP1, NAGPA, ZNF486, PCDH15, ETF1, GREB1, RBMS1, LAMC1, LRRC15, ACSS3, MYO1F, BOD1L1, CALB2, MTUS1, DNAH11, PLRG1, PDXDC1, MFSD6, BAIAP2L1, RFC3, CCL20, R3HDM1, RNASE9, NFKBIZ, TMEM255B, VPS13C, ARHGEF11, ZYG11A, MT-ATP6, TMEM200A, PDCD2L, PRF1, MYO5B, JAK2, PDCL3, OR5W2, TEK, PKD1L3, SPRR4, H3C4, PMPCB, CNTLN, JAK3, SON, SPESP1, HS3ST1, ARL3, SNED1, ADCY10, OSBP2, PRELP, ASB15, RAB23, CAPG, C4BPB, NXF3, SLC24A4, TMEM47, PPP1R3A, OBSCN, GBP4, SEL1L2, MYCL, CHST6, RGS8, ANKRD18A, ZNF502, FFAR1, TRIP4, TGFBI, IFI44, MYCBP2, DOP1B, TPO, CIART, CAND1, ATF7IP, SYPL2, ACAT1, HDGF, FANCC, PEX13, GALNT18, KCNK9, ZFHX2, STEAP1, ZNF197, DSG2, LRRC47, TLE6, CADPS, BCHE, ZNF420, TFDP3, ZNF462, MGAT4C, RPL9, GPR88, VPS13D, GSTCD, PCDH11X, ANK2, ARHGAP39, ARHGAP35, OR3A2, FRMPD3, CUL9, OLFML3, LTBP3, BCLAF1, SLTM, PRKAA2, CASP10, TOP3B, PCDHA8, CACNG2, DOCK8, WDR27, FOXP4, TRPM4, DPP3, CACNA1E, ADAMTSL1, ZNF260, CNOT6L, CFAP20DC, PLG, SDK1, GABRR1, GUCA2A, LDLRAD3, MAT1A, DDX17, SSC4D, SLC16A14, RP1, COL16A1, BECN1, MYF6, CLPX, FAM90A1, R3HCC1L, BPIFB2, PLCE1, PC, VIPR1, KCNK13, KIAA1217, MUC6, STC2, MEPE, DYSF, TSPAN2, KCNE3, WT1, C1orf105, SF3B1, PDK4, MSRB1, MXRA5, CACNA1S, TCEAL1, PLEKHG5, HSPG2, COMMD5, TP73, SLC24A3, EGFR, PRSS3, KIF27, TBX15, GRIK4, DOCK2, POLE2, MYLK, FAT1, DCHS2, PSD3, MYOC, ATG14, FKBP11, ELF1, DOK2, CXCL10, HSD3B1, ZC3H18, ADGRF4, BAAT, DRD2, GANC, MED24, SRSF6, AFF2, PHACTR1, EDIL3, NCCRP1, DUOXA2, GYG2, MTCL3, PRODH2, TBC1D10A, MED12, CASZ1, UNC5B, TBC1D2, ZNF681, BLTP1, RMDN1, PCDHB9, ZFHX3, RFX4, DNMT3A, CCDC33, SCAND3, SPEG, POSTN, ORAI1, ALOX5, RP1L1, ARHGAP40, STK32A, OR5AS1, MGA, KCNA5, AGXT2, FILIP1, SPTB, TRIO, PTCH1, FLRT2, CD74, PCDHB16, EHD1, CAMTA1, PLPPR4, LRIG3, BCAN, KAT2B, SERPINB12, CCDC180, U2AF1, SLC27A6, ESCO2, B4GALNT1, CEBPE, KRT77, BABAM1, TCAF1, CENPN, SOX5, EHD2, RFC1, KAT6B, STRIP2, DCTD, CD1B, ALMS1, MYH6, VCAM1, TKTL1, GJA4, DAG1, DCDC1, NLRP11, KCNH8, TET1, LAS1L, JAM2, CTTNBP2NL, XKR4, SMARCA2, KRTAP24-1, DDHD1, EPHA3, SALL1, SLC39A5, POLDIP3, ROBO2, BACH1, ANKRD13A, CPXM2, APBA2, EFCAB6, PRICKLE2, NHLRC2, SLC17A3, PARP4, PLCZ1, MAP7D2, ADCY3, RYR1, TM6SF1, SCUBE3, LRIF1, SAXO2, ARHGAP18, USP48, KCNA4, SMURF2, KSR2, RFX3, MEGF11, DOT1L, ACAN, PRSS35, SYNPO2, CAPRIN2, MT-CO2, SERPINA12, HTR5A, BOC, PTPN11, CENPF, ADSS2, ASPNAT, NALCN, GNB1, ARHGEF28, AKAP12, KCNQ3, CSPG4, PCDHB3, NPC1, DDR2, SYNE4, CALD1, ITGA10, ATXN7L1, EVA1A, TDRD10, RNF157, ADCY5, CENPB, SUMO2, CYP4F2, SLC25A52, SLC27A3, MYB, PCDHGA9, ARID2, FOXP1, TRPC1, VPS13B, CD320, GRM3, DMD, TNRC18, SEPTIN14, ANKRD24, ATP2B2, EPB41L5, AIFM1, ARC, TNNC2, SLC13A1, SLCO6A1, TRPC4AP, ZNF276, RTL9, AP1S3, OXA1L, DDX23, SREBF2, MEX3B, HSPB7, ADGRG4, EPHB1, ARID1A, TTLL2, ZNF689, OR5K3, SERPINB4, NOMO2, PCDHB11, USP24, TPRG1, NONO, UGCG, KIF1C, KLRK1, SPATA21, PYGO2, TMTC4, ITGAX, DNMT3B, TTC3, RBM46, SLC12A1, CRB1, PTPN14, ZNF783, MT-CO1, ANO3, DHX34, STRC, SLC7A7, RIN1, LRRTM2, CDK13, ALG6, OR6B2, LRRC58, STK33, MDM2, SYNGR4, CCNG2, DOCK4, BRINP3, ZNF229, ABCF1, ATP11B, LRRC43, NCAPG, ANKRD30A, TMEM198, IGHMBP2, GPATCH8, LRRC40, PCSK5, TRPM8, GBP1, DCAF1, C9orf78, PDGFRB, SEMA4A, VLDLR, LARS1, ATG4C, MCM10, E2F8, BICD1
Column: 41598_2020_69691_MOESM2_ESM.xlsx-somatic_mutation_data-Hugo_Symbol
Caption: Considering the gene mutation data from TCGA for all **1**  Supplementary Table 1: Somatic mutation and normalized gene and miRNA expression data of the analyzed DNMT3A-mutated AML patients

Genes (16): SORL1, CD3D, RPS3, TNFRSF17, HBM, EVL, GYPA, RPS19, ZAP70, CA1, MREG, IFITM1, SLC4A1, RHD, C1QTNF4, GYPC
Column: 41598_2020_Article_69691.nxml--Regulator_gene
Caption: post-transcriptional regulation (Fig. 4). Among them were five genes with known transcription factor activity (PBX**3**)  Network miRNAs and potentially directly or indirectly regulated protein-coding genes. The logFC-column quantifies the expression level of the miRNA within the short-lived subgroup relative to the long-lived subgroupPAPD7PBX3HOXB3ARPP21FAM69BLEF1HOXA7LBHBEND2LRMDA

Genes (10): ARPP21, LBH, LRMDA, BEND2, DIPK1B, PBX3, HOXB3, LEF1, TENT4A, HOXA7
Column: 41598_2020_Article_69691.nxml--Connected_gene

Paper: PMC7391693
